Paper: PMC5787924
Gene lists read by software from the paper's tables and supplementary files (Rummagene). Names were converted to human gene symbols, whatever the organism studied; row order is not kept.

Column: 12944_2018_Article_666.nxml--Nearest_Gene_s
Caption: Overall, we identified 2, 2, **1**  Characteristics of single nucleotide polymorphisms used as instrumental variablesPFTOTANKIZUMO1FGF21CHRNA3LOC100188947CYP2A6BDNFDBHPAX8CBWD
Genes (10): BDNF, CHRNA3, CYP2A6, DBH, FGF21, FTO, IZUMO1, OCA2, PAX8, TANK
